Paper: PMC10986952
Source: Rummagene, which extracts columns of genes from supplementary tables. Genes are given as human symbols even where the study used another organism, and not in the table's order.

Column: pone.0297043.s003.xlsx-Canine_PC1_Treat_x_Untreat-Unnamed_6
Genes (198): GCSAML LRR1 INHBA FMO5 NR1H4 THBD OTUB2 BCL6 CLVS2 ASF1B FOS PIM1 ARHGAP20 ZNF385B CDC25A NR4A1 MYCN CCR1 TGM3 OGN HERPUD1 DRAM1 ZFP36L1 LOXL4 FST HSPE1 KIF11 PXDNL GLCCI1 SH3TC2 NAP1L3 RNASEH2B STX19 GPCPD1 PPM1E PARD3B SCG5 CYP27A1 KLF9 BRIX1 SLC7A11 SKA3 SRGN HECW1 PLXNB1 LPCAT1 CPEB4 HSD17B14 SZT2 OVGP1 PRKN SLIT2 KDM4C ARNT2 KCNJ11 TNFSF13B VTCN1 ANK2 RXFP2 SEMA3A ESCO2 FBXO32 PCNA RRAGD KITLG SMPDL3A DDIT3 FBXL22 NLRP2 SAMD12 FAM78B IL18 PLAAT3 RRM2 STON2 LAMC2 CDHR1 CCNB1 UBE2QL1 ENPEP CDCA7 CD48 CYP2A13 SYCP3 OPRK1 KLHL24 DOP1B CKAP2L ALCAM SLC2A1 ORC1 LMCD1 ADAMTS1 MFAP3L MSH4 KLHL21 MAGI2 PPP1R15A CENPH BMF ODF2L CCNE2 ATOSA INPP5B PROX1 H2AC25 CENPQ SNN LENG8 LCN2 OR5H2 ID3 ST8SIA4 YPEL5 ALOXE3 AQP9 ADGRL2 DNAJB9 BBC3 LSMEM1 ANP32E NOXRED1 CXCR4 RNF145 ELOVL7 LDB2 CAPN3 TDRP VEGFC GPR160 CCL5 MAL PRKAA2 CREBRF CABP2 CATSPER2 RASGEF1B TYMS KLHL32 MACROD2 MTURN SPDL1 CYTH4 FNIP2 DOCK3 CFAP251 HBP1 HAS2 SERPINA1 DHDH UHRF1 FLRT3 B4GALT5 ADGRD1 PADI1 EFCAB13 NFKBIZ IZUMO1 AIMP1 MAB21L3 KNL1 MSC CYP1B1 UNG YPEL4 TANC2 DUSP10 HMMR LRRK2 VLDLR SLC4A4 TMEM97 SLC25A27 NRXN1 TP53INP1 KLHL3 UGCG E2F8 GAB2 VAX2 ITIH4 LYST AKAP6 EFNA5 OR10K2 DLC1 FBXO5 GANC DCK OR1E2 MAD2L1 PCDH17 KCTD21 CDX4 CENPU USP1 DNAH10 PTPRB

Column: pone.0297043.s003.xlsx-Canine_PC2_Treat_x_Untreat-Unnamed_6
Genes (222): AURKB GNPTAB SMYD4 GCM1 NDRG2 DND1 DTL HIC1 MSH5 NR1H4 ST8SIA4 SLC30A3 HSD17B14 SNX2 MGST1 RAP1GAP2 CCNB1 SPINT4 BAALC SERPINA1 BFSP1 UNC45B SLIT2 CASP12 CDK1 SCN2B KLF4 BMPER TESK2 DDIT3 CENPU ARSJ B4GALT5 PLAAT3 DNAH5 MTURN FNIP2 NDC80 WDR44 TP53INP1 PTPRM ELOVL7 FBXO5 SLC7A11 ATOSA ONECUT1 SPIRE1 EFCAB13 SLC6A9 ADAMTS1 SNN SLCO3A1 MMP1 UGCG AQP9 FABP3 KLHL32 GPNMB GK DUSP10 GASK1B DSEL PIPOX TENM4 ZPLD1 SRPX2 RAB15 CDCA8 OTUD1 GPR162 PSAT1 MMP3 DLX3 PPP1R15A CHAC1 FAT4 MSTN CEMIP POU4F3 TNS4 TGFBI ARHGAP20 ABCB4 CREBRF SASH1 IRAK1BP1 FGFR2 TMEM141 NOXRED1 PITX2 EHD3 SH3TC2 DDIT4L PTGS2 GATM ST3GAL6 PLAU KIF11 SLPI ST3GAL1 MYCN PARP3 STON2 PTPRU LEKR1 PHOSPHO1 H2BC1 AHNAK2 DCLK1 LYST CDS1 S100G LARP6 DLC1 SLIT3 BMX BLK MUC15 CATSPER3 MAP2 ESCO2 KITLG DAPK2 SEMA3B CERT1 FAM209B HBP1 GABRB1 TNFRSF11B KLHL24 ATRNL1 PLCB1 NFIL3 EPSTI1 PLA2G3 ALPK1 PRKN GHR RAB7B ARHGAP26 TSPAN18 SLC37A2 ASNS VLDLR CKB FBXL2 PSRC1 ADGRE3 ARRDC4 ANKRD1 CTSD SBSN CLDN1 GLCCI1 ALK BMF PLXNA2 SALL4 SOCS3 OR2A14 PAICS TRABD2B IFNE PGM5 CKAP2L SMYD3 DGKG GBP6 TENM3 PLPP3 PPP1R3C PLK1 PIM1 AKAP6 KLF10 CREB5 KLHL21 NUPR1 PDLIM3 MTUS1 CDKN2B ECT2L ETV4 ANGPTL4 GAB2 ATG9B KLF9 S100A9 AHR SACK1D PADI1 FGFR4 FBXO32 CENPA HAS2 PRR11 KLHL8 E2F8 KCNQ5 ABCG5 CPEB4 ANO5 RORA RRAGD FAXDC2 SEMA7A TOP2A SRGN INS NTMT2 DRAM1 RNF145 YPEL4 WNT5A ALOXE3 KIF24 CA2 TXNIP LPCAT1 RGS2 ASF1B CYTIP

Column: pone.0297043.s005.xlsx-Canine_PC1_Pathways-Unnamed_3
Genes (11): CCL5 ADAMTS1 PRKAA2 PCNA IL18 FST TYMS KITLG RRM2 CCNB1 CDC25A

Column: pone.0297043.s005.xlsx-Canine_PC2_Pathways-Unnamed_3
Genes (12): BLK PLPP3 CCNB1 WNT5A PTGS2 ANKRD1 ABCG5 KITLG SOCS3 RGS2 FGFR4 PLAU

Column: pone.0297043.s005.xlsx-Canine_PC2_Pathways-Unnamed_5
Genes (18): PTPRU PLCB1 TNFRSF11B GK RORA MSTN MGST1 SERPINA1 AKAP6 CDKN2B GAB2 DDIT3 GHR BMF PIM1 MAP2 SNX2 FGFR2

Column: pone.0297043.s006.xlsx-PC3_-_Molecular_Process-Unnamed_5
Genes (105): DENND3 GHDC TBCE FCRL6 MCMDC2 PTPRD NNMT IGF1R BRPF1 P4HA1 IRS1 CXCL8 TNFSF4 MAF1 CDS2 APLF EPGN PLSCR2 HAGH PTCD3 PPARD ZFYVE9 NFKBIA TAPBP PARP11 RNGTT ADAM21 CYP1B1 GOLGA2 DSE AMY2B CLCN2 HTT MAP3K5 NAIP S1PR1 PCBD2 ATP6V1C2 PRKX PTGER4 PDE4D CERS5 GPR156 LARP6 TNFAIP3 PTEN TNPO2 AKAP6 RRAGD LXN TCEAL2 CTCFL SLC22A4 TMC7 PNLIPRP3 EIF4EBP1 SLC38A9 CUL4B RGCC TPP2 ENPP5 CHRM3 LPGAT1 PDK1 RXFP1 TGFB2 ACOT2 IL18R1 LRTOMT ANXA9 PCMTD2 CORO1A SI ARHGDIB UBE2L6 KMT2C HAS3 EIF3J RPS6KA6 MIER3 DNASE1 OAS2 MYO6 VEGFA TRMT10A LACC1 ALDH4A1 KCNN4 CAPN11 STXBP5L SORT1 SYPL1 INPP4B PTHLH SCN9A CASP3 CYP4F11 PPP2CA LTBP3 PRELID3A TGM3 SLC2A10 P2RX7 SETD4 ABHD2

Column: pone.0297043.s007.xlsx-PC1_-_Molecular_Function-Unnamed_6
Genes (81): PRKAA2 GAB2 HSD17B14 PARD3B UHRF1 OVGP1 ORC1 CCNB1 HAS2 PPP1R15A CCL5 PROX1 ARNT2 DLC1 FBXO5 AKAP6 IZUMO1 KCNJ11 DCK MAGI2 TGM3 SERPINA1 ST8SIA4 TYMS INHBA ITIH4 SLC4A4 SLC7A11 CXCR4 PLXNB1 PIM1 CLVS2 KDM4C PTPRB LRRK2 FOS LDB2 CPEB4 LCN2 DDIT3 ELOVL7 UGCG AQP9 ZFP36L1 NR4A1 ALOXE3 ESCO2 ANP32E GANC STON2 CYP1B1 DHDH NRXN1 PCNA PADI1 ADAMTS1 CYP2A13 ENPEP FNIP2 INPP5B KIF11 AIMP1 LPCAT1 RRAGD SLIT2 SMPDL3A CAPN3 VEGFC EFNA5 MACROD2 NR1H4 MAL UBE2QL1 NOXRED1 CCR1 SLC2A1 SEMA3A OPRK1 B4GALT5 DUSP10 KCTD21

Column: pone.0297043.s007.xlsx-PC2_-_Molecular_Function-Unnamed_6
Genes (92): CA2 PTGS2 GABRB1 PGM5 SACK1D FABP3 B4GALT5 CKB LARP6 DDIT3 NOXRED1 PLXNA2 DLC1 S100A9 AHR STON2 PLCB1 ASNS SCN2B GPNMB CEMIP UGCG SASH1 FNIP2 LPCAT1 DSEL GHR PDLIM3 FBXL2 SLC6A9 KCNQ5 PHOSPHO1 DUSP10 PIM1 CTSD PSAT1 ELOVL7 CASP12 DND1 SLC30A3 ANO5 PLA2G3 MAP2 CDS1 KLF10 CDK1 ALOXE3 SOCS3 CHAC1 PLAU INS SLPI PARP3 SLCO3A1 HSD17B14 SLC7A11 RRAGD CDKN2B PPP1R15A AKAP6 ARSJ ST8SIA4 FBXO5 SMYD3 AURKB NR1H4 MGST1 ESCO2 GNPTAB CPEB4 CREB5 SLIT2 CCNB1 AQP9 ABCG5 PPP1R3C DGKG OTUD1 ABCB4 WNT5A RORA ADGRE3 ANKRD1 SNX2 GAB2 RNF145 KITLG PADI1 TOP2A CATSPER3 HAS2 FAXDC2
